Paper: PMC6134152
Source: Rummagene, which extracts columns of genes from supplementary tables. Genes are given as human symbols even where the study used another organism, and not in the table's order.

Column: 41416_2018_186_MOESM9_ESM.xlsx-Supplementary_Table_S3-Unnamed_4
Caption: average of 41 million reads per sample, corresponding to a median coverage depth of **3**  Supplementary Table 3
Genes (58): SSX1, LMNA, ELL, MTOR, NFE2L2, TFRC, PPP2R1A, APC, KIT, FLT4, KAT6A, FANCF, ARID1B, TRIM24, TSC1, FBXO11, PMS1, SRGAP3, XPO1, KAT6B, CREB3L2, GRIN2A, MYO5A, NCOR2, CIITA, STIL, BRCA2, ARID1A, PALB2, FANCD2, ETNK1, NCOR1, CREBBP, CDH11, TCF12, KMT2C, ERCC5, JAK2, KDM5A, NACA, ALK, ATM, FOXL2, PREX2, PMS2, RPL22, SEPTIN6, AXIN1, ETV5, CLP1, DCTN1, PCM1, NTRK3, ERBB4, ARNT, BIRC3, POLE, MAML2

Column: 41416_2018_186_MOESM10_ESM.xlsx-Supplementary_Table_S4-Unnamed_4
Caption: as germline control and five putative GBM CTC clusters. We obtained an average of **4**  Supplementary Table 4
Genes (15): KDM5A, FANCF, CDH11, NACA, FANCD2, TRIM24, MAML2, TFRC, ERCC5, CREB3L2, LMNA, BRCA2, ALK, POLE, PALB2
